Paper: PMC5716698
Gene lists read by software from the paper's tables and supplementary files (Rummagene). Names were converted to human gene symbols, whatever the organism studied; row order is not kept.

Column: oncotarget-08-97871.nxml--Gene
Caption: compared to control livers. We defined differentially methylated regions (DMRs) based on sequences containing ≥**3**  Description of the genes associated with 38 differentially methylated regions detected in hepatoblastomas compared to control liver samplesACSL1ASCL2CRPDEAF1ELFN1FAM50BHOXA3NUAK1OXTPRRT1RXRASNORD46THRSPADAMTS17AGLAHRRASPSCR1BMP4CACNA1HCACNB4EIF4EGHDCGRM8IKZF4KCNMA1LGALS3BPMAP3K8MRGPRFNR2F2PFKPSECTM1SLC16A1SLC16A5SP5TINAGL1TNFRSF19TSPAN9ZBTB38
Genes (37): RXRA LGALS3BP SLC16A5 CRP ASPSCR1 GHDC TINAGL1 ACSL1 SECTM1 ZBTB38 ELFN1 PFKP EIF4E TNFRSF19 HOXA3 TSPAN9 IKZF4 ASCL2 NUAK1 KCNMA1 THRSP AGL OXT CACNB4 SLC16A1 CACNA1H SP5 GRM8 FAM50B PRRT1 MAP3K8 NR2F2 MRGPRF DEAF1 ADAMTS17 AHRR BMP4

Column: oncotarget-08-97871-s004.xlsx-GO-hypomethylated-Unnamed_2
Genes (271): FAP FBLN7 SAMD4A ARNT2 ZBTB9 TINAGL1 HERPUD2 SKI GFRA1 SLC9A3 PLCB4 KCNJ5 SEMA3E ACAP3 CTBP2 RCAN2 VWA1 ATP8B3 HNRNPD BRD9 CBX6 ZNF703 EYA4 OGDH ANKRD11 SUPT6H TXNRD2 HTR2A SLC7A5 RIPOR2 PRKAG2 ILF3 CREB5 NPFFR2 FGGY SLC18A1 TRIP10 ITGA7 AKIRIN2 KCNMA1 GATA4 FNBP1L OAT THAP11 TRIB2 ZNF267 UNC93B1 SLC16A1 PTPRN2 COL18A1 SORBS3 MAP3K8 CYP19A1 IL15 ABCD2 MYH13 FHL2 ADGRV1 TBC1D1 BLK MLLT6 MSRB2 PTK7 GRM8 COL26A1 EPHB2 NRG3 CNTNAP2 AXIN2 MKX ARHGDIG CUL1 CCDC47 RRAGA RRAS ADAMTS17 PPP2R2C MEGF11 ELF1 PATZ1 ZNF579 SP5 DAPK1 FMNL2 AQP4 RPS6 WDR1 FBXO31 RASAL1 RASSF1 HCN4 HEPACAM FLI1 KIRREL1 BMP4 GRIK3 IKZF4 ZNF451 ASAP2 TFCP2L1 ZNF710 ZBTB38 PLCL1 CBFA2T3 RGS6 KIF13A STARD13 MYT1L GNB1L HSPG2 PARK7 LAMA2 TMBIM4 CLASP2 ELL2 RADIL ADAP1 SLC30A7 SECTM1 CCL11 RPL10A LIMA1 FUBP1 ATP6V0A1 HLA-DPB1 ADAMTS5 CDC5L GPC6 SOCS5 ITGA1 TNS3 C5AR1 OTOL1 KCNQ5 GNG12 IL6 JAZF1 TCF7 ARRB1 DOK7 ID4 JPH3 PANX1 MAML3 KLHL10 PRKAR1B CREM ZFP57 IL4 GEM ZC3H3 EIF4E LZTS2 LRRC32 NSMAF LDB2 MYBPC2 FIBCD1 SLC26A7 ARHGEF2 MC4R UNC5B DCT ALDH1A3 KCNK17 TCF7L1 RERE INTS7 RPL23 DHRS9 SHB MAPKAPK3 AFF3 NKD1 PPP1R8 EDAR PDE4B RASSF10 MAD1L1 SYK SORCS2 EPHB6 PRDM2 NEBL CNOT8 VDR CREB3L1 LGALS3 HRH1 CRISP3 HDAC7 ZBTB7B PPP1R2 MUC12 GMFB SBF2 NFATC4 IL21R YEATS4 ENC1 UTRN DKK3 CTNNA2 SLC9A9 PLCG1 CACNB2 AKT3 ANO1 NR2F2 COL22A1 ANPEP LGALS3BP TRIM10 SUPT16H GRM4 ARHGAP12 TBX3 VGLL4 SLC45A2 FOXN3 PRKCE SLC9A1 NTF3 TERT CNP CNTN3 CACNB4 NANOS2 LRP4 CALD1 TNFRSF19 CACNA1H BMP7 SVIL AHRR RBM5 CUX2 THSD4 UBQLN1 FOXP1 CSNK1E HLA-DMB U2AF2 RAI1 RPL36 GIPR SAXO6 AK5 TCF7L2 NFKBIZ PLEKHG4B FGFBP1 ODAM LDB1 LAMA3 RFX2 RPL23A MYC ETV5 NUP98 CLIC1 CPA6 ASPSCR1 GPC5 ARL3 LTBP3 FAM3B MUC6 DCN ZNF423 MYH8

Column: oncotarget-08-97871-s004.xlsx-GO-hypomethylated-Unnamed_5
Genes (267): SLC9A3 TNS3 GRM4 AHRR KIF13A KCNQ5 RADIL CNTNAP2 BLK SLC18A1 DHRS9 MYBPC2 ADGRV1 UNC5B SLC30A7 OTOL1 TBX3 TCF7L1 ASPSCR1 ZNF703 TRIM10 LDB2 GNB1L INTS7 PPP2R2C MAP3K8 ZNF267 HDAC7 PRKCE IL15 ELL2 MSRB2 EPHB2 RRAGA CREM AXIN2 ZBTB9 ODAM CREB5 GATA4 PRKAR1B ZBTB7B ZNF423 SLC26A7 RPL10A NRG3 LGALS3BP AKIRIN2 FOXP1 GPC6 THAP11 MKX TERT THSD4 CBX6 SLC45A2 NPFFR2 RAI1 UBQLN1 HEPACAM LRP4 PDE4B TNFRSF19 CNOT8 FOXN3 OGDH CUL1 CALD1 TRIB2 PARK7 EYA4 ZNF451 CSNK1E SYK VWA1 CTBP2 LAMA3 PRKAG2 CRISP3 ELF1 MUC6 TFCP2L1 SUPT6H PPP1R8 STARD13 PLCG1 RERE ZNF579 SLC9A9 MYT1L SAXO6 CACNB4 CLIC1 MAD1L1 ABCD2 IL4 JPH3 TBC1D1 ID4 SP5 UNC93B1 PATZ1 HTR2A CDC5L GMFB PTK7 FAP ADAMTS5 TMBIM4 ANKRD11 FGFBP1 LAMA2 CPA6 CCL11 TCF7L2 NANOS2 ASAP2 FIBCD1 RCAN2 ARHGDIG HCN4 SHB NTF3 MYH13 RRAS ANPEP AQP4 FHL2 LGALS3 GIPR NSMAF BMP4 EDAR MAPKAPK3 ARL3 RASSF1 PLCB4 NFATC4 LRRC32 SORCS2 CTNNA2 DKK3 NKD1 ALDH1A3 FUBP1 KCNMA1 SUPT16H NR2F2 SEMA3E MAML3 EIF4E SECTM1 PRDM2 HRH1 CBFA2T3 GPC5 GRIK3 DCN VGLL4 FBLN7 ETV5 NEBL KIRREL1 CYP19A1 IKZF4 HNRNPD ARRB1 FGGY BMP7 SLC16A1 YEATS4 GFRA1 LTBP3 MYC CNP KCNJ5 PPP1R2 FBXO31 BRD9 ARHGEF2 DAPK1 PLCL1 U2AF2 TINAGL1 ZFP57 ATP6V0A1 KCNK17 FAM3B CACNB2 FLI1 IL21R ILF3 ADAMTS17 HLA-DMB UTRN GEM GRM8 IL6 ENC1 CACNA1H TRIP10 AKT3 CREB3L1 PANX1 RPS6 CNTN3 TXNRD2 RIPOR2 ATP8B3 ANO1 SLC9A1 ZC3H3 SORBS3 RASAL1 C5AR1 COL18A1 RGS6 ITGA1 MEGF11 WDR1 CUX2 ADAP1 ITGA7 OAT COL26A1 AFF3 AK5 MUC12 ACAP3 DCT SBF2 TCF7 SVIL HLA-DPB1 JAZF1 RFX2 FMNL2 RPL36 NFKBIZ CCDC47 RPL23A RPL23 COL22A1 NUP98 SKI LZTS2 ARHGAP12 RBM5 MYH8 LIMA1 HSPG2 KLHL10 GNG12 ZNF710 EPHB6 MC4R CLASP2 LDB1 ZBTB38 PTPRN2 SOCS5 FNBP1L HERPUD2 ARNT2 SLC7A5 DOK7 VDR

Column: oncotarget-08-97871-s004.xlsx-GO-hypermethylated-Unnamed_2
Genes (251): ACO2 NFIC LIPG TMEM192 ABCG5 STAP2 FAM50B CTSZ RABGAP1L HSF1 PSMA1 HMGXB4 ACLY POLE UGT1A10 DEAF1 MT1G TJP2 LARS2 USP3 FADS1 KMT2A SEC24D LIN7A MACC1 OGDH CRP PHRF1 WIZ DBT HOXA3 LLGL2 TDO2 CDX1 GTF2H5 TNS3 BBS9 ABCF1 MON2 SLC6A1 PCSK6 PKD1 SULT1A1 CHERP SNX18 TBR1 DHRS9 ALDOB NFE2L1 HOXA4 LRBA TAT CDA LAMP1 TBC1D8 TMT1A MYO18A ZFHX3 RDX NNMT FZD5 NAMPT MTIF2 ZGPAT RXRA FBXO22 TRH SLC35D1 USP30 RARA INTS10 CYP1B1 SCARB2 SCCPDH GFAP PTP4A2 MTCH2 STEAP3 CRAMP1 ACSL1 PAX3 TTPAL SPTBN1 HABP2 CD14 TADA2B MRTFA GNE CARS1 ABCB11 PROS1 PROX1 TPST2 C8B LSM5 SYNPO FNDC5 GREM2 CXXC5 FOXN3 SERGEF NEURL1B FARP2 ANXA6 KLF15 UNC119B MAP2K4 ADSS1 RERE FRMD4A EXT1 H1-1 SIGIRR NRAP BAIAP2 PITPNM2 HOOK1 DCTD HJV PLD1 IGF2 STRN3 IPO5 ZFTA FOXO3 OXT RUVBL1 MLPH MAML3 AMOTL1 PUS3 ALB MEIS2 SYMPK BMP1 SLC10A1 GLDN BLNK PHOX2A QDPR WHR1 ZFYVE21 AKR7A3 LCK IHH HMGCL VNN1 ARL4D RGS12 MERTK OXNAD1 CLIC3 NDRG1 NUP62 TMOD2 MCC BRD3 PPARG NADK CARD18 TNNI2 IGFALS ZNF653 PLEKHF2 KLKB1 OCIAD2 IGF2R MAGI1 SEBOX TEAD1 UGP2 ANO6 FGR CORO7 TRIM27 PHF20 TMC8 LMBRD1 DNHD1 GLS2 DLD LIMD1 ME1 OAZ1 SFXN5 CAMK2G SLC2A4RG IFT80 CREG1 SLCO2B1 BTRC TRIM26 TBPL1 POLR1A DAG1 PSMB8 AKT3 MSH3 CYB5R2 ASCL2 MGRN1 SAMD4A GPRC5C ESRP2 CUX1 PRDM10 DIXDC1 NUAK1 B3GALT1 PCSK9 PIP5K1C TAP1 ZNF664 ZFYVE9 GGH MBL2 SORBS1 KDM4A ARG1 SORBS2 AGAP1 LEFTY1 DPYD PARP9 CBX6 WWP2 SIK3 ANKFY1 VARS2 THRSP ECT2 STX11 NLK ARHGAP26 EGFR MBNL1 MGST1 GCK DUSP10 MYT1 KDM1A CYP2D6 ASS1 GOT2 EEF1E1 SOX10 HAL NDRG2 AGL PRKAG2 PLPP3

Column: oncotarget-08-97871-s004.xlsx-GO-hypermethylated-Unnamed_5
Genes (247): TDO2 FOXO3 SYMPK SLC6A1 FADS1 MYO18A CYP1B1 FAM50B TADA2B MBL2 GGH PARP9 DCTD SCCPDH CD14 PUS3 MAML3 CLIC3 LLGL2 SERGEF POLE BMP1 MLPH ZNF653 PLPP3 GREM2 CHERP LARS2 BBS9 IPO5 DLD PCSK6 MGST1 PLD1 SIK3 SORBS2 IHH C8B AKR7A3 VTN PCSK9 STAP2 CUX1 TMEM192 CDX1 SPTBN1 ZFYVE9 HJV TJP2 MACC1 EXT1 PROX1 CORO7 OCIAD2 KLKB1 SEC24D PPARG VNN1 HOOK1 DIXDC1 ASS1 SNX18 OXT CYP2D6 FRMD4A TBC1D8 MAP2K4 GNE ALB BTRC CAMK2G NUP62 ZGPAT HABP2 MTIF2 ARG1 LRBA KMT2A IGF2R CXXC5 INTS10 FBXO22 TBPL1 POLR1A IGF2 CDA HMGXB4 ACO2 NFIC MEIS2 ACLY IGFALS ABCB11 H1-1 KLF15 STRN3 SULT1A1 PSMB8 TAT SLCO2B1 ESRP2 PHRF1 MON2 BLNK WHR1 TMC8 MRTFA AMOTL1 DBT ANKFY1 CYB5R2 LIPG GCK RGS12 ABCF1 GFAP LSM5 ANXA6 TMOD2 SYNPO ALDOB EEF1E1 TRIM27 PHOX2A UGT1A10 LIN7A NUAK1 MAGI1 NAMPT NNMT KDM4A ABCG5 RUVBL1 EGFR SLC2A4RG CTSZ DAG1 STEAP3 HSF1 TNNI2 MTCH2 PTP4A2 SFXN5 ZNF664 GPRC5C TRH DEAF1 NDRG1 TMT1A FNDC5 RXRA QDPR SOX10 FZD5 HOXA3 ADSS1 DPYD OGDH AGAP1 ASCL2 SORBS1 ME1 VARS2 MERTK DNHD1 ARHGAP26 TNS3 RARA FGR WIZ PAX3 NFE2L1 ZFYVE21 PROS1 TTPAL CLUH PKD1 MBNL1 LEFTY1 SLC10A1 CARS1 MSH3 NEURL1B ACSL1 RABGAP1L THRSP STX11 TBR1 HAL UNC119B ZFHX3 PHF20 LIMD1 NADK MYT1 USP30 CARD18 PLEKHF2 PRDM10 MT1G DUSP10 GLS2 GLDN B3GALT1 RDX MGRN1 AGL CRP HOXA4 CBX6 CRAMP1 KDM1A USP3 ARL4D FOXN3 RERE TPST2 BAIAP2 AKT3 OXNAD1 LMBRD1 ANO6 MCC SLC35D1 TRIM26 DHRS9 PIP5K1C TAP1 BRD3 PITPNM2 PRKAG2 SCARB2 FARP2 GOT2 UGP2 ECT2 NDRG2 SIGIRR WWP2 OAZ1 NRAP TEAD1 LAMP1 HMGCL CREG1 LCK NLK

Column: oncotarget-08-97871-s003.xlsx-Sheet1-Unnamed_11
Genes (26): ELFN1 SLC16A1 TNFRSF19 OXT LGALS3BP CRP ASCL2 ACSL1 SECTM1 DEAF1 NR2F2 SP5 MAP3K8 ASPSCR1 IKZF4 RXRA AHRR THRSP SLC16A5 TINAGL1 NUAK1 PFKP PRRT1 ZBTB38 FAM50B ADAMTS17

Column: oncotarget-08-97871-s002.xlsx-Consensus_1359_CpG_set-Unnamed_12
Genes (430): ZFYVE21 ADAMTS17 MYT1L LGR4 POLR1A FHIP1A OR10J5 NNMT GREM2 TINAGL1 SHB ALDOB MRPS24 NADK LGALS3BP COL22A1 WDR49 OAT CYB5R2 LIN7A SLC16A1 NEURL1B ZNF579 RCAN2 TRIM26 RFTN1 MR1 TOR4A CBX6 ANKH QTRT1 FGFBP1 ENDOD1 PPDPFL MUC12 MRTFA INPP5A ABCG5 CNP MPZL3 CNTNAP2 LMBRD1 DBT CYRIA UNC93B1 DNAH10 DPYD ANPEP RNF220 SLC17A4 USP12 MTCH2 MFHAS1 ZNF423 FCHSD2 GOT2 CORO7 CLASP2 CYP1B1 GATA4 ELFN1 CCL11 ZNF385B GLDN TJP2 SFXN5 ALDH1A3 DAPK1 EXT1 POLE CREB3L1 NYAP1 ZCCHC14 EDAR ARMC6 SCCPDH ZBTB7B MCPH1 MAML3 GTF2H5 FUBP1 STAMBPL1 THUMPD1 ALLC HCN4 C8B HSPG2 HERPUD2 FOXP1 B3GALT1 ADAP1 MSRB2 GNB1L PFKP SACK1E RIPOR2 TBPL1 PUS3 NLK LARS2 LRMDA BICDL2 USP30 SLC35D1 KMT2A CNOT8 GMFB CCDC27 UNC5B MON2 ANKRD44 DDX60L ASPG HRH1 RPL10A FGR SELENBP1 COL26A1 ANKRD22 OXT CGB8 AKIRIN2 RRAS METAP1D AXIN2 CACHD1 HAL NFE2L1 STAB1 FNDC5 ACAP3 IPO5 CCNI2 PROS1 TC2N CAVIN2 ARG1 NFATC4 RTP5 SLC9A9 RPL23 TDO2 GRIK3 GPC6 SYT17 UNC119B RXRA PHOX2A TBR1 SMIM3 PROX1 ME1 ZNF267 RPS6 AKR7A3 PITPNM2 KDM4A INTS10 FAM216B CREG1 ARL3 NANOS2 IKZF4 CS CAMKMT TNFRSF19 PIEZO1 LARP4B RAD51B C8orf58 TNS3 MYH13 HSPA14 ACSS3 ANKRD11 SH3BP2 UTRN LIMD1 CRISP3 ECT2 CUL1 JAZF1 CXXC5 CDH6 MAP3K8 NR2F2 PSKH2 MACC1 USP3 ZNF704 ABCA10 ZNF664 RADIL PLEKHF2 KCNS1 DLD PRRT1 TMEM192 TTC39C VSNL1 SECTM1 CGB5 RASSF10 GIPR TMT1A RASAL1 TRIP10 ZDHHC8 MFSD11 SERPINA11 OXNAD1 ELF1 PHRF1 SYMPK SLC2A4RG SUSD4 AHRR TBC1D1 TBC1D9 ZFP57 MKX HSF1 FAM107B ARHGAP12 GNG12 TAP1 MYC TCF7L1 DIXDC1 SLX4 OTOL1 OSBPL7 MERTK ABCB11 LMBR1L WIZ TFCP2L1 SLC7A5 SERGEF RDX TXNRD2 CRP THRSP RAI1 NUAK1 PCSK9 IHH TMBIM4 H1-1 DNHD1 MLLT6 DENND5A IFT80 GRM4 TTC17 PANX1 MUC6 ZBTB38 MBL2 TADA2B ZNF710 LEFTY1 ASCL2 TMEM45B GLS2 TMEM109 HOOK1 TMEM100 CTSZ ETV5 KLF15 FRMD4A PLEKHG4B ZCCHC24 TUBGCP6 CLIC3 RBM5 RABL3 PIP5K1C SUPT16H MAN1C1 SLC9A3 AGPAT3 SUSD6 SEMA3E STX11 JPH3 WDFY2 MYT1 NAMPT PLEKHA7 ABCD2 CRAMP1 SLX9 GGH NDST4 TEAD1 MAPKAPK3 ERC2 ASPSCR1 CDA SLC10A1 STBD1 DIP2C TTC7A ZFTA SLC16A4 NSRP1 HOXA4 SCARB2 KIRREL1 EPS8L2 FAP MMEL1 LZTS2 SCFD2 NFKBIZ CYP2D7 ODAM GLT1D1 NTF3 DRC10 FZD5 TAT IL2RB FAM163A EXOC3L4 KLHDC10 NOP9 BLK TMC3 ATP8B3 SOX10 GALNT7 CARD18 ITGA7 CHERP MB21D2 SORCS2 ARL4D ZNF653 PLCL1 TRH TTC36 BRD3 LAMP1 SORBS3 CNTN3 MSH3 FAM50B ACO2 TMC8 LRP4 ACSM5 OAZ1 THSD4 KLHL29 ARNT2 MEGF11 NOL4L ELL2 OSBPL10 TBC1D8 ENC1 LRBA SBF2 BMP7 VNN1 ZBTB9 FARP2 SP5 EPHB6 PPP1R2 SLC16A5 SEC24D ID4 KXD1 SHKBP1 DEAF1 SLC9A1 SYNPO TTLL8 RBMS2 RUVBL1 MYH8 MEGF6 ADAMTS5 NAV3 CUX2 USP43 HABP2 RRAGA PHF20 RGS6 FMNL2 SLC6A1 COL18A1 QDPR CCDC47 POU2AF2 GFOD1 ZC3H3 GRID1 PRKCE RHBDL3 SLC7A13 TRIM27 HEPACAM ESRP2 GALNT17 GPC5 NKD1 STK32C ACSL1 ALB YEATS4 FOXN3 AMOTL1 FADS1 KLKB1 CDC5L MYBPC2 CDX1 CLIC1 LIPG ZNF703 HDDC2 SKI SIK3 PCF11
